Paper: PMC12145228
Source: Rummagene, which extracts columns of genes from supplementary tables. Genes are given as human symbols even where the study used another organism, and not in the table's order.

Column: supplementary_materials_bbaf266(1).docx-2-Target_Gene
Genes (5): CDK4, SCAP, SCD, VHL, WNK1
